Paper: PMC9317824
Source: Rummagene, which extracts columns of genes from supplementary tables. Genes are given as human symbols even where the study used another organism, and not in the table's order.

Column: cancers-14-03363.nxml--Unnamed_0
Caption: susceptibility genes with evidence of association with breast cancer (p-value < 0.05) (Figure 3, **Table 2**)  Associations with breast cancer risk of loss-of-function and rare missense variants in top candidate genes identified at the discovery step. Shown are odds ratios (ORs), 95% confidence intervals (CIs), and p-values for breast cancer overall, estrogen receptor (ER)-negative breast cancer, and ER-positive breast cancer. Associations with p < 0.05 are denoted in boldControls n = 6019(A) Loss-of-function variantsZFAND1TMEM206/PACC1TYRO3DNAH11PARP2LAMC3MTMR11EPN3SLC22A10TMEM161ASIPA1L1ERCC2PHAXSMARCA2EML5NTRK3MED23RNF175NCKAP1LABCC2(B) Rare missense variants(C) Combined analysis: loss-of-function and rare missense variants
Genes (19): ABCC2, EPN3, NCKAP1L, EML5, TYRO3, NTRK3, ZFAND1, TMEM161A, SIPA1L1, DNAH11, PHAX, SLC22A10, SMARCA2, LAMC3, MED23, MTMR11, ERCC2, PARP2, RNF175
